Paper: PMC4640532
Gene lists read by software from the paper's tables and supplementary files (Rummagene). Names were converted to human gene symbols, whatever the organism studied; row order is not kept.

Column: pone.0142570.s003.xlsx-up_DEGs_in_S5_vs_NC5-Unnamed_3
Caption: to 9.0 participated in the apoptosis pathway, including FAS, IL1R, CASP3, CASP10, and CFLAR, (**S3 Table**)  The differentially expressed genes in each of the significantly changed pathways in the three contrasts: susceptible vs. non-challenged birds at day 5, susceptible vs. resistant birds at day 5, and day 5 vs. day 1 susceptible birds.(XLSX)  Click here for additional data file
Genes (72): CFLAR, IL18, IL22RA1, OSMR, AKT3, IFNAR1, CLDN18, GNPTAB, CTSD, FLT1, LAPTM4B, CSF3R, TNFRSF6B, IL7R, TPP1, CLDN10, CLDN3, MPZL1, BMPR2, IL1R1, ITGA6, CD2, PRLR, LAPTM4A, CD164, ICOS, SELE, PLA2G15, IFNAR2, CDH1, LIFR, TRAF2, MFSD8, PIK3R1, SCARB2, OCLN, FAS, TNFRSF1A, CASP3, LGMN, ASAH1, CLDN5, JAM2, CX3CL1, ABCB9, CD4, GHR, FLT4, IL13RA1, TNFRSF11B, CTSV, AKT1, ALCAM, TNFRSF11A, LIPA, EGFR, CDH5, CD28, BMPR1A, SDC4, CHP1, KDR, IL18R1, CLDN1, NPC2, KIT, TNFRSF1B, ENDOD1, NPC1, CTSB, VCAM1, LAMP1

Column: pone.0142570.s003.xlsx-down_DEGs_in_S5_vs_NC5-Unnamed_3
Genes (40): CCNB3, VAV1, PLK1, MCM4, ANAPC10, EI24, CASP3, CDC45, PTTG1, GTSE1, MCM5, PCNA, E2F4, SMC3, BLK, STT3A, MCM3, CDC20, ORC4, CD79B, BTK, ESPL1, RCHY1, ORC5, MAD2L1, E2F1, CYCS, CDK1, CCNE2, RBX1, WEE1, BLNK, DBF4, MCM2, CCNB2, TFDP2, BUB1, CCND3, RRM2, BUB3

Column: pone.0142570.s003.xlsx-up_DEGs_in_S5_vs_R5-Unnamed_3
Genes (21): IL1R1, CLDN1, TNFRSF11B, CD4, CD28, LGMN, CTSV, LAMP1, ASAH1, EGFR, TNFRSF6B, CD2, PLA2G15, CDH5, SCARB2, ICOS, PRLR, CLDN3, GNPTAB, GHR, CX3CL1

Column: pone.0142570.s003.xlsx-down_DEGs_in_S5_vs_R5-Unnamed_3
Genes (19): CDK1, CCNB2, MCM5, E2F1, BLK, PLK1, CYCS, PTTG1, ORC4, CDC20, DBF4, CCNE2, BUB1, BTK, CCNB3, MCM4, BLNK, MCM3, PCNA

Column: pone.0142570.s003.xlsx-up_DEGs_in_5_vs_1_susceptible-Unnamed_3
Genes (7): CD2, CD4, ICOS, VCAN, THBS1, FST, BMP5

Column: pone.0142570.s002.xlsx-up_commone_DEG_62-Unnamed_2
Caption: Shared and unique differentially expressed genes in the contrast of susceptible vs. non-challenged birds at day 5, of susceptible vs. resistant birds at day 5, and of day 5 vs. day 1 susceptible birds.Legends: NA, not available; S5, day 5 susceptible birds; NC5, day 5 non-challenged birds; R5, day 5 resistant birds; S1, day 1 susceptible birds.(XLSX)  Click here for additional data file
Genes (51): RRM2B, LEF1, STC2, TRAT1, LPL, ARPP21, CD2, MAP1A, ILDR1, ADAMTS10, ANKRD6, CERS1, LPAR4, SMOC1, RANBP3L, SYNE2, LDLRAD3, CD4, FBXL7, ITM2C, SLC25A29, CD247, SOX13, LRRC42, CHRNA9, FYB1, LCP2, ARAP2, TSHZ1, SSTR2, ICOS, LCK, RORC, CHGA, LIX1, ZAP70, CD3E, GSTT1, ADAMTS3, SLC22A3, FABP4, ARRDC4, PLCG1, HECW1, DNTT, NINJ1, DISP3, GRAP2, SH2D4A, ITK, PLIN1

Column: pone.0142570.s002.xlsx-up_shared_DEG_14-Unnamed_2
Genes (14): THBS1, BMP5, ZNF462, GREM1, PER2, DST, NTF3, ALK, COBL, GPR55, HMCN1, ANO1, FKBP9, COL28A1

Column: pone.0142570.s002.xlsx-up_shared_DEG_371-Unnamed_2
Genes (309): NOTCH1, LAMA3, ERICH3, CAPN9, ADAMTS5, FBXO32, MYOC, ASAH1, SESN1, CD28, FAM135A, ATF3, MADCAM1, ADGRL4, ETS2, AQP3, TRIO, PLAGL1, SH3BP2, WWTR1, GATA3, NDRG1, SLA, TOR3A, CDCP1, PDK4, ARL4A, AQP1, RASGRF2, KREMEN1, IRF6, LGMN, EGFR, FRMD4B, RIN2, DNMBP, TRPS1, NBEAL1, CDH5, TMBIM1, KLF3, ITGB4, GCNT7, TCEA3, SVIL, CARD8, SYT16, CAMK1D, INPP5F, WSCD1, MLLT6, NFIL3, CSGALNACT2, CCNI2, WLS, APBB2, PRLR, TMEM59, AREG, SCARB2, PDLIM4, PKP3, ARHGEF26, ATP9A, MAP3K13, LYST, CTSV, DUSP8, VGLL1, MYO10, F13A1, PTPRK, VDAC1, CACNA1D, GALNT3, PIM3, MRTFB, COL17A1, GPR34, PDE5A, PAM, RUNX1T1, EXPH5, RFLNA, FBXO30, PIK3IP1, HOMER2, CLDN1, INPP4A, ARHGEF28, LY86, BACH1, AFF4, OTULIN, TGFBR3, ZBTB16, CREG1, TNFRSF4, C6orf132, TSPAN8, PIK3R1, LMO7, COBLL1, ITGB6, HERC3, ST8SIA4, TTPA, MTUS2, RARB, MOCS1, SLC34A2, ANXA5, ABCG1, PRKCQ, CD36, MYO1D, LYG2, ENC1, ALPK1, KLF12, CAVIN1, PYGO1, PKP4, RASD1, CUTA, CEMIP, ALS2CL, PCMTD1, MTSS1, IL1R1, RGS12, ACSL1, CAVIN3, PELI2, LGR5, TMC7, JAG1, NCKAP1, MCF2, ARID5B, TJP2, EVX2, SPTSSB, NTN4, TRIM25, SCEL, FGD5, SLITRK2, PRRG1, SLC5A8, THEMIS, GNPTAB, PIKFYVE, NHS, ZNF618, CPEB4, CFLAR, RALGPS1, KAT2B, XDH, USP6NL, LY75, MAPKAPK3, GALNT15, MSX2, DGKH, EDN2, GUCA2B, GPD1L, IDH1, TMEM116, ANO5, OTUD1, STEAP2, KLF15, CLMN, PTPN14, DOCK1, SH3BP4, KAT6B, RASSF6, PLA2G15, PTPRM, DUSP15, WWC3, FNBP1L, RHPN2, TGM2, WWP1, PLXNB1, SGK3, KCNJ15, NIPAL2, NEXMIF, WDFY3, PPL, TMEM86A, ACSS1, CISH, SYT12, RAPGEF5, TRAF3IP2, BCL2, NRIP1, RICTOR, EDA, TRANK1, GRAMD1B, RGS9, SNTB1, NIBAN2, BNIP3, SIGIRR, GHR, TTC28, TNFRSF11B, ARHGAP10, SH3GL2, FAM117B, TRPV2, SLC25A19, RNF208, SHROOM2, AASS, UMODL1, PTDSS2, PLEKHM3, PLPP2, VWA1, FAM13A, UGP2, ESRP2, SEMA5B, SGK1, UBASH3A, CEBPB, PLEKHA5, AFF1, MN1, IGF1, PCGF3, RBMS1, ARFGEF3, TNFAIP3, SLC5A3, TMEM37, CUEDC1, HPGD, TNFRSF25, CRPPA, EPB41L5, PPARA, BCAS1, SSBP2, DAPK2, SERPINB10, HELB, GCNT4, PDE7B, ARHGAP12, CGNL1, CX3CL1, SLC4A11, BTBD3, ROS1, ANTXRL, ZNFX1, GPR162, DENND4C, LECT2, AR, CD9, KALRN, PLEK2, CIDEA, ZBTB42, CAV2, PSD3, LRRC1, RHOU, RNF144A, HHLA2, KIF13B, PRR5L, ABCA1, LLGL2, FOXO3, SH3PXD2B, TBC1D1, CSGALNACT1, LAMP1, SIX4, WWC2, ARRDC2, CHMP4C, RAI14, HID1, MC5R, IFIH1, ST8SIA1, GJA5, CEP170B, TJP1, SLC6A2, FAM110C, FGFR2, CYP2D6, PLOD2, GLUL

Column: pone.0142570.s002.xlsx-down_shared_DEG_275-Unnamed_2
Genes (236): NPM3, PSMC3IP, MT-ND1, DNAJC9, GRM3, NDUFS3, HSP90AB1, COPS3, MT-CO3, NAT10, UBE2C, RBM38, NUTF2, PPP3CB, TRAP1, DNAJC2, SF3B3, TCOF1, ENY2, KIF2C, ARHGAP19, CENPP, MCM4, PPIH, RFC4, ZFAND2A, MT-ATP8, MT-CO1, DHCR24, VBP1, METTL16, CDCA3, SURF6, SPC25, ADAMTS1, CTPS1, TBCCD1, KIF4A, STIL, ALYREF, HNRNPD, UQCR10, AACS, NMRK2, HPF1, ZP3, DPYSL4, SLURP1, PTTG1, MRPS31, MRPL20, PSMB4, TPRKB, AURKAIP1, MICOS10, XRCC3, ARHGDIB, POLH, SKA2, PCNA, PROM1, INSIG1, COX6A1, BLK, ITGB3BP, C1QTNF1, CCNK, CENPK, MT-ND6, NDUFS4, MT-ND5, POU2AF3, ACAT2, LSS, TBXT, DBF4, MOSPD1, METTL24, HABP4, ATCAY, TEDC1, HMGN2, MRPL18, FASN, UBE2E3, MRPL40, MCM3, CINP, GSR, FEN1, TCEA1, BMS1, ODF2, CDCA2, MSMO1, FANCA, HMGCS1, COA7, SNRPA1, SFRP2, SCLY, NCAPD2, PTGDS, HMGB2, RSU1, MT-ND4L, ORC4, MT-ND4, RGS20, GNG13, ATP5MC3, NUCLEOLIN, SNRPD1, EBNA1BP2, STOML2, FARSB, PARP1, CENPW, NUP42, CYP21A2, RFC3, MME, HNRNPR, NUDT21, COX5A, ERCC6L, BLNK, TPM4, HSPE1, TXNL1, ZGRF1, RPA3, PRR11, PSMD7, NONO, BRMS1L, PPIF, CCNB3, RACGAP1, CYP51A1, POLE, NCAPH2, MELK, MRPL15, BARD1, IBA57, SRSF3, NUDT16L1, ADIPOR2, NUDT1, SOCS1, NSDHL, CPSF4, SQLE, DHCR7, FXYD6, TRIB2, IFRD1, PDAP1, THYN1, MT-ATP6, UTP3, STARD4, TKT, HSD17B7, ANLN, UNG, TOP1, PSMA7, COL6A1, RFC2, POLR2L, ERH, BCL9, PNO1, NTRK1, SPARC, ZMYND19, CDCA7, SEC31A, LIG1, COL1A2, EBAG9, PLK1, PARK7, USP14, DBI, IAH1, GINS1, NEIL1, TRAF3IP3, BUB1, SLC25A5, VPREB3, DHODH, E2F1, SAP130, MYL12A, CENPH, SNRPF, NASP, SC5D, CCNB2, MCOLN2, CCNE2, CDK1, ACTR6, PXDNL, DSCAML1, AHCY, DUT, YEATS4, E2F7, SKA3, PLEKHO1, FANCL, CHMP4B, TPX2, MCM5, SNRPG, MYBL2, KIAA0040, HSPA14, ASF1A, HNRNPA0, PTRHD1, SNRPE, POLR3E, LSM8, TAGAP, E2F8, CLNS1A, CDC20, PRPSAP2, NDE1, RAD54L

Column: pone.0142570.s002.xlsx-up_unique_DEG_21-Unnamed_2
Genes (14): USH1C, AGPAT2, EBP, DCLK1, CEMIP2, PPP1R14C, IL4I1, GAL3ST2, LGALS1, STAP1, PARD3, MAP4K5, C1orf116, OTULINL

Column: pone.0142570.s002.xlsx-down_unique_DEG_12-Unnamed_2
Genes (12): CALB1, CHADL, PIGR, FBN1, COMP, VRK2, GRP, DKK3, FGFBP2, ATRIP, FMO3, LUM

Column: pone.0142570.s002.xlsx-up_unique_DEG_13-Unnamed_2
Genes (11): ANXA1, VCAN, WIF1, LTBP1, CCN4, SMPD3, DOK5, ADAMTS9, FST, LAMA4, CLEC3B

Column: pone.0142570.s002.xlsx-up_unique_DEG_1296-Unnamed_2
Genes (1129): MAOB, ZDHHC1, SLC44A1, DACT1, BLTP3A, TRIM47, DAGLA, RHPN1, MIDEAS, ZNF518B, ATP8B1, MAPK8, PIGV, GRIK1, SMURF1, PDZK1IP1, DCAF6, PCSK2, TMEM45B, NADK2, FZD6, ANGEL1, TBC1D2B, CASZ1, UBN1, HIPK2, CRIM1, DSE, CPD, EPHA1, SULF2, CPNE2, TRPM8, ZC3H12A, SLC35A3, CNNM2, BEND5, TIAM1, LAPTM4A, ANKDD1A, IL18R1, ZMAT3, TMCC3, HEBP1, PIP5K1B, FLRT2, ZFHX4, CUL2, CHN2, RIPK4, ABCG2, ANTXR1, NIPAL1, TBX3, ZBTB37, FLT4, HIVEP1, TFPI2, ADGRA2, INHBB, KDM7A, NR3C2, BACE2, HS1BP3, GNA11, IGFBP2, JADE1, TET1, LRP1, SLC49A4, CAND2, BDH2, CLIP4, IFNLR1, MFSD6, KDR, HNF4G, NPC1, PDE1C, FRMD4A, EML1, CACNA2D1, LRRC58, CD99L2, LHFPL2, POMGNT1, STEAP4, PLVAP, BAIAP2L1, STARD8, CILK1, TNIK, ABCC8, RNFT2, GOLPH3L, MXD4, CMPK2, ATP11A, ITGB5, NUMB, PSCA, SECISBP2L, RGS5, MCTP2, GNGT2, ACSS2, ALDH6A1, LRIG3, NBEA, PRDM2, ABCD2, MAPK8IP3, EGFLAM, CDKL2, TTC39A, KIAA1217, RAB32, EPHB3, ESRP1, PLA2G6, CCPG1, PTPN13, PPP1R26, USP53, USP8, MAP4K4, CADPS2, ADSS1, RASGEF1C, MFSD11, ELF5, TPST1, SYNRG, RAB3GAP1, CSRNP3, GUCY1A1, EMCN, RECK, DLG1, TBCEL, CACHD1, LGR4, ARHGEF10, ASAP2, UGT8, EPHA7, CDC42EP3, PITPNA, HOXB5, FILIP1, PLEK, PTPN21, SH3D19, MCF2L, SLC39A10, S1PR1, PLEKHA6, ANGPTL4, TAAR1, SH3BGRL2, RIPK2, CREB3L2, ST8SIA5, TLE1, SACK1G, PCTP, FMN1, VSIG4, SLC25A47, SSPN, CAPN13, IFNAR2, LAMA2, DNAAF9, CD93, PIWIL1, MILR1, HOXD13, PPFIBP2, CHRDL1, SCN3B, ARNT2, ADAMTS6, ABCC5, ZC3H7B, EYA1, EEIG1, DCAF10, CTSD, L3MBTL1, RASEF, TMC5, P3H2, TSPAN4, CD164, NAV1, TFPI, GRHL2, NEURL1B, SNX24, DPP4, PALLD, SOX6, ATRN, PRRC2B, KIT, IMPG2, CFAP70, MID2, CASP10, ANKFY1, SLC38A7, PITPNM2, CUX1, HOXA7, TSPAN15, ANGPTL1, PLCD3, KANSL1L, PTGFRN, PHYH, VCAM1, RERGL, GAB1, GNA12, SLC39A8, ULK2, KIAA1755, CDS1, RIPOR3, CLCN5, RET, ABTB3, GDA, EML6, RAB11FIP1, ARHGAP42, CLDN12, CIRBP, SPRY1, SACK1F, FCHO2, ADAMTS13, PRICKLE1, ELMOD2, SFT2D2, SLC49A3, KCNK5, CYP46A1, CYP4V2, TTLL7, CTTN, PPM1H, PDLIM3, SPG7, DHRS3, SLC35F5, MTCL2, AKAP13, ZBTB5, KLHL25, RBM47, GJB3, STXBP6, ARHGAP28, SACS, LTK, CHD7, BRD2, HLF, DTNA, KLHDC7A, AXIN2, SEC23A, PPP1R16B, STX17, SKI, CTNNB1, FRMD1, TENT5A, PLEKHG1, ATP2B2, COL15A1, ZCCHC24, STK10, SPART, TSHZ2, QSER1, PXYLP1, TECPR1, OSBPL1A, TAFA4, SLC44A3, STON2, EHHADH, CAPN5, B3GNT5, ANKRD50, EPAS1, MMP10, TOR1AIP2, SERPINF2, PCDH1, CNGA2, ARAP3, EFNB2, TNFRSF1B, MST1R, GUCY1B1, POMT2, TPP1, ASAP3, WNT7B, RNF43, NPAS2, FRS2, LMTK1, MACC1, LDLRAP1, ZNF750, OPHN1, DUSP16, ENDOD1, EVC2, FRS3, CRHR2, ATP10D, MFGE8, FNDC3B, WASL, TSPAN18, IRAG1, CRY2, GREB1L, VEGFA, CABLES1, PTGER4, DNAJB4, MEOX2, OXR1, PARD3B, PCNX4, HOXA3, DUSP7, TIFA, EGLN3, PROX1, ST14, VSIR, ITGB8, SGMS2, ATXN1, PFKFB4, PTP4A3, RAB43, CHRNA5, C2CD2L, CREBL2, MAGI1, SLC9A9, MYO1B, KHDC4, BICRAL, PCSK6, JADE2, SARM1, DLL1, CDH1, TSPAN9, PREX2, SLC23A2, PLEKHG4, EHF, STEAP3, MAP7D3, GALNT9, FGFRL1, C2CD2, SASH1, BAZ2B, CPEB3, LRCH2, ANXA4, CALCRL, HPSE, RREB1, ZFC3H1, DOCK4, RESF1, PALS1, CDC42BPB, PLAG1, SLC9A8, FRMD6, KDM1B, LIMA1, GIPC2, PGGHG, KCTD15, CD47, TMEM171, CERT1, SPINT1, SHROOM3, SCN9A, HRH1, FUCA2, C3orf18, JAG2, SERINC5, SETD7, ITFG2, PTPRB, ALDH9A1, CASKIN2, LRRC32, PIAS1, IL7R, PALM2AKAP2, MAGI2, MATCAP2, MGST1, AKT3, NACC2, ARHGEF7, MIA3, IKBKE, NECTIN3, GOLGA1, PGCKA1, HECW2, SYTL5, PKD2, PPARA, NPR2, SLC37A1, KIF27, PLD1, FGL1, EPHB2, LRCH1, SH3TC2, ZNF366, BMP2, OSR1, JMY, SLC46A2, ATP2B4, LRP4, CRACR2B, SEMA6B, ADGRA1, ST3GAL4, MATN2, SNRK, DENND2A, PITX2, GADL1, AMMECR1, SINHCAF, TTC39B, SALL1, PALMD, RHOV, FREM1, DLL4, KCNJ8, PIK3R4, MGAT5B, FZD10, YES1, TNRC18, PLXND1, SMO, KLF7, RHOJ, EMP2, LIMS2, USPL1, TPM3, SLITRK6, ST3GAL1, STRA6, ACER2, TEAD1, LANCL3, FOXP4, CYP2U1, TXNRD1, PLPP3, LIFR, CDYL2, AMOTL1, IQCE, CDC14A, PLAT, PDE1A, RASL11B, ANO2, MGLL, SLC60A1, IQGAP2, ATP10A, USP54, ZNF521, TRNAU1AP, RAPGEF3, NET1, RIMBP2, GRHL1, KANK1, TRPV3, PECAM1, CCNT2, FGL2, AOX1, HDAC4, AFAP1L1, NR2C2, ANXA7, CTNND1, MYRIP, SYNJ1, CCDC3, HHIP, TNIP2, NECTIN1, ZFYVE1, ERN1, ALDH1A3, APCDD1, DPY19L4, CDH11, TNFRSF1A, AHR, PLEKHA7, PAWR, SOX2, ARL4C, RASSF8, LRIG1, KIF26A, PLXNB2, CD82, CARMIL1, PROSER2, ABCG4, ITCH, SEMA5A, NUDT6, KRT15, FBLN1, CBX7, AHI1, LARGE1, CCN1, PTBP3, BICDL1, CTSB, TPBG, TSHZ3, CMTM4, TM7SF3, TECPR2, GLI3, MAB21L3, MAML2, RBSN, DCHS1, ARHGEF5, TESK2, INPP5A, SORBS2, COLEC12, CCNJ, CHRNA7, GALNT12, RNF144B, ATXN1L, INAVA, OLFM4, CRAT, AUTS2, ROBO1, RASSF9, FOSL2, REEP1, RNF150, VANGL1, RD3, AHNAK2, PSEN2, SLCO1C1, BCO1, MXRA8, NFATC2, IL13RA1, BMPR1A, PKD1, KRT19, TMEM164, RCBTB2, KCNJ16, CRYBG3, SPATA18, ISM2, RAD21L1, PHACTR2, UACA, GPRC5B, VCL, MAN1A2, PARP12, RTCA, NHSL1, SVEP1, PDGFA, TTLL9, LCORL, B3GNT9, DMXL1, EPB41L2, OCLN, PIGO, FILIP1L, SMURF2, PODXL, DGAT2, CLASP2, MPZL1, GOLIM4, MYO1E, RAB11FIP2, STKLD1, SLC16A6, TMCO4, AGL, LGALS1, ALCAM, PPARGC1A, BDKRB2, DIDO1, ST6GALNAC1, GAS7, SLC6A6, SYNJ2, KLHL7, IGF2BP2, PLK2, TRAF6, MUC13, RBFOX2, AMY1A, SDCBP, MFHAS1, B4GALNT3, FBXL5, DNM3, PLIN2, PKN3, NPDC1, SCAI, TRAF2, SLC8B1, TEK, SLC22A23, MMRN1, RNASET2, MYO5A, NBR1, ZEB2, TNS3, ADGRF5, MTUS1, KIAA1958, GAB3, TMEM51, PLEKHG5, CLCN6, BTG1, DOCK9, SHB, ULK1, GPR183, TFCP2L1, ATP7A, ARSJ, FHDC1, TMEM150C, IGFBP4, REV3L, ARHGEF10L, EBF3, LMCD1, ZNF711, FLT1, EPHA3, ZDHHC20, ATP12A, TUBGCP5, PLEKHF1, IFNAR1, STARD13, IQSEC1, RPRD1A, LRRFIP1, LNX2, PHEX, LMLN, PPP2R2B, ITPRID2, ZNF395, WTIP, ACAP3, RAB11FIP3, ENTPD1, STK38L, SCUBE1, RBM43, UEVLD, NFIB, NFAT5, MAOA, SHH, LAMC2, DISC1, RETREG1, CHP1, CAB39L, CASP3, BRWD3, AHNAK, LIG4, INF2, CPEB2, OAF, CSF3R, AMER2, KMO, UNC13C, PTGER3, KIAA0753, SLC67A2, REEP3, ATP11C, RUSC2, ZDHHC8, GNE, TEF, CYSLTR2, LRP6, SLC16A7, NPAS3, PANX1, ETNK1, FAM234B, PKP2, MAP7D2, PODN, CORO2A, HELZ2, SAMD8, GNAL, DAAM1, SDK1, STON1, SOCS2, RPGR, ARL5B, NAPG, DMRT2, AGR3, MTMR10, MED13L, SH3PXD2A, WNT5A, CPT1A, SLC28A3, BMP2K, CHST12, CFI, KIAA0513, KIAA1671, LPAR1, S1PR3, TTYH3, PCMTD2, ZDHHC15, AGAP3, ARHGEF37, RNF213, GAS6, WWC1, DEPTOR, ZSWIM5, DAAM2, TCAIM, BMPR2, ADAP1, TLR5, C15orf62, PLEKHD1, NPL, NRP1, ZFYVE16, HHIPL1, GTF2H4, PARD6B, GULP1, TMTC1, SNX18, PKP1, RAB7B, CHD2, TMTC2, SLC16A2, SELENON, RNF149, RXRA, THBS2, CPXM2, CAV1, PTPRU, SEMA6D, DGKQ, TRIM2, CMTR2, NOD1, BCL2L14, OSMR, SEC14L5, ZBTB46, DENND11, TMEM229B, SLC4A3, TMEM52, SLC26A2, TC2N, SQSTM1, NPC2, LARP6, MARK1, WFDC1, ITGA6, ITM2B, DLC1, PLA2G4A, ALS2, TNKS2, HAS2, TNFRSF11A, FRYL, ANKRD31, NIPAL4, KLHL11, GALNT2, MPZL3, FZD7, OSBPL2, ABCB9, TPCN1, PEAK1, EPS8, LAPTM4B, FAS, NPTX2, SYDE2, CACNA1H, PPFIBP1, PDE4D, TRAM2, CNKSR3, TTC21B, F3, GATA2, RASGEF1B, STX19, POGLUT3, NR2F2, ZC2HC1A, MUC6, IL22RA1, PTPRS, TMEM255A, MAP7, ABCD3, SLC37A4, SLC38A6, PTPRN2, ADGRG1, TGM4, RB1CC1, PCDHGC3, RFTN2, SYN3, CTTNBP2, GOLM1, NMI, PTGFR, CRK, SLC4A4, HECTD2, DSEL, FAM47E-STBD1, GPR137C, PPP1R9A, ATP13A4, MMP27, PPP2R3A, FAP, ADRA2A, CYBRD1, C9orf152, ACE, ARHGEF4, JPH1, MERTK, TUBE1, MDM4, ZBTB21, FYCO1, LIPA, SACK1B, YPEL1, HMGXB3, LVRN, LPCAT2, SEMA3A, TF, MAP3K1, ATP2C2, CTNNAL1, FOXF1, DAB2, TBC1D8, PAPLN, OGA, ICA1, CAMTA1, ZC3H11D, JCAD, EPHB1, NKTR, LRRC8A, SCNN1A, KIAA1549, SPON1, GDPD5, EPCAM, USP31, FBXL2, TEX2, SLC68A1, ANKDD1B, EPB41L4B, CELSR1, EDNRB, C3orf52, FMNL2, LHX6, COL12A1, SLC66A3, EFCC1, FLRT3, MYSM1, PPP1R1B, PRDM5, KDF1, A4GALT, TOM1L1, LXN, ETV1, CDC42BPA, ARHGAP40, SEMA7A, NRIP3, SOBP, ABCA2, TMEM184A, CAPN7, CWH43, TSPAN13, FAT1, KLF5, DIO2, DOCK5, SLC9A1, SMAD5, LMO4, PIK3C2A, FGF10, CYFIP1, DLG5, TMPRSS11B, AFDN, F2RL2, TOR1B, KCNJ2, MYOF, FAT4, TRIM36, CACNA1C, DPYD, HEG1, BIRC2, STYK1, EXOC3L4, FAT2, ACTN1, AGO1, SLC1A1, USP45, ANKRD22, CERKL, TMEM184B, MAML3, PHLDB2, PTPN3, GJB6, SIDT1, KRT5, ISM1, FGD6, TPM1, FGD4, ATP10B, FRK, RASD2, TET2, FLNB, ARHGEF38, MYO6, DNAAF4, KIAA0319L, RNF169, L2HGDH, PATJ, RBMS3, RNF122, FER1L6, PDZD2, MYO5C, SDC4, ANO9, MFSD8, FOXO4, SCIN, MAP3K5, HTRA3, ARHGAP31, PDE10A, PDCD6IP, LYVE1, HOXB6, NAALAD2, ZBTB34, STK17B, TBC1D32, SNX8, CYP2R1, SLC4A5, NLRC5, ZNF827, PDE3A, IL18, SIK2, ATP8A1, CLDN18, D2HGDH, P2RY2, LMTK2, KCNIP4, LAD1, MMP28, KIF13A, TANC1, MICAL2, JAM2, PLEKHB2, DOP1B, DDX3X, CCDC88A, CLDN10, ZMYND11, MECOM, DSP, OLFML2A, YAP1, CNR1, BOC, GSAP, ABLIM2, SESTD1, NFE2L2, ZHX3, SLC24A3, PDZRN3, TBC1D9B, TMEM63C, MEIS1, ZDHHC23, PDGFC, SESN2, TIE1, ZHX1, SLC2A9, ORMDL1, TBC1D4, AKT1, MPZL2, HEPH, PLXNA1, PERP, UTRN, PLCB4, CPED1, CILP, TMEM204, EYA2, IL17REL, DSG2, SBF2, CHD5, ABCA5, SLC39A11, TMEM63B, EPHB6, SAMHD1, OGN

Column: pone.0142570.s002.xlsx-down_unique_DEG_1139-Unnamed_2
Genes (1012): PDE6D, NUP93, CCDC177, RPL27, CENPF, SHMT1, CPAP, RPA1, PSIP1, ENTR1, ACTL6A, TCP1, CACYBP, TBL3, SF3A2, SUMO2, NTPCR, PAK1IP1, PWP1, RPL19, SUPT4H1, EZH2, SRM, SNRPD3, ACBD6, TBP, SSU72, CHTOP, DEPDC1, PPA2, EME1, PAM16, MED4, PRELID1, WDR5, ARIH1, RASSF2, FASTKD4, SELENOT, MND1, YRDC, NOC2L, CHCHD2, SAMD15, KLHL17, EIF2B1, PYM1, RRM1, LYPLA1, AARS1, FSAF1, NDUFAB1, ELOC, PIF1, DNAJC15, SNRPB2, PPIB, PDCD5, RAD1, CNN2, TMEM138, GARNL3, BLOC1S6, CYB561A3, POLR2E, RAD23A, MANF, PRKAG2, NMB, EMC8, DYNLT1, COPS9, STMN1, NDUFS5, PSMD6, EMC6, HSPA8, CHTF18, ANAPC16, MSTO1, TRAPPC4, GTF3C6, METTL9, RRM2, CHTF8, TDRD3, TMA16, MRPS21, MPC1, CPOX, SLU7, BORA, DEK, DNTTIP2, RPS2, SNAPIN, GFM1, IRAK1BP1, DBNL, TMEM101, TK2, NAA20, NDC80, HMGN1, RPL13, PRPF4, UBE2M, CAPG, PRPF3, PPAT, CCT8, SIVA1, DNAJB11, FTSJ3, INTS13, PSMA1, HMGB3, NCF2, MAPT, AIMP2, MBD4, BCAS2, THOC5, ACAT1, PES1, PHPT1, VPS72, PTRH2, FANCG, YARS1, MOB1A, LSM1, FAF2, NSFL1C, FARSA, SLC25A17, MIX23, GNL3, CWC27, TRMT5, EED, ARHGAP17, C5orf63, NIP7, PSMA6, PYGO2, PFDN1, STX8, SOD3, RAB6A, C18orf21, FH, ZNF367, RPL8, RPF2, PSMB2, EIF2B2, SEC23B, TMPRSS9, MRPL44, POLR2I, NMRK2, MRPL48, RPL38, STT3A, ACOT7, ACTB, PSMB7, UFM1, SSB, RBM22, DOK3, TTC4, OAT, RAC2, NHSL2, RPL23A, UTP23, ANAPC15, GRPEL1, RPS25, SLC17A9, DPYS, SLC39A9, POLD2, MTX2, CLIC2, CBLL1, RPL23, EIF1B, KIAA1143, RELT, NHP2, COPS4, RBM7, ETHE1, GLIPR2, MFAP1, ORC5, C1QBP, GSTO1, LIMD2, COX7A2, FAM76B, HAT1, GPR27, TUBG1, GPR18, ATF4, HMGCR, PIN4, PSMD10, RPS11, DAP3, CLSPN, CITED4, HSBP1, MRPL46, FKBP8, GATD1, PCNT, NDUFB10, ENO1, RRP15, TAF12, SDCBP2, MRPL24, UTP18, RBM14, ABCF2, ARL1, SRF, NRBP1, C1orf50, TRIP13, LBH, MRPL55, RPN2, EIF2B4, NDUFS7, CLPX, PSMG2, COMMD10, SSBP3, IK, TAP1, GPI, TRIM8, SF3B6, IMMT, DENR, DAZAP1, TALDO1, VCPKMT, SEC61B, CTNNBL1, MCPH1, TIMM13, SOD1, NDUFA10, NDUFA1, ATP5PD, MVD, CYB5A, RRP12, RBM15B, ATP5F1A, MAP2K2, TSR1, DNAJC7, POLDIP2, POLR2K, EI24, NDUFB3, RPL22L1, NFU1, TIMM8A, YBX1, NDUFB9, NPM1, APTX, RPL35A, MVP, EMC3, ARPC4, ARPC5, MAP2K3, RPS15, ELF1, EIF4A3, LUC7L2, HP1BP3, DOK1, EXOSC7, PSMB1, HDHD3, CD79B, GLRX3, NDUFS8, AIMP1, BDH1, KPNA2, GSDME, NDUFS6, ANP32E, MRPS25, MOB3A, RPL10A, RPL24, KDM5B, HTRA2, CCDC43, CDKAL1, DCTN3, LSM5, HNRNPA2B1, ACSBG2, COPS7B, DACT2, SNRNP40, PPP1R8, PSME3IP1, HAUS1, PRSS12, MXD3, ANKHD1, SET, PSTK, PIGS, TRIM24, UQCRC2, GATAD2A, EGR4, GINS2, PSMD14, MRPS30, ODC1, ITGA1, VAMP3, POLR2J, SNRPC, MRPL21, KIF24, GUCA1A, SPATA17, RAB9B, PSMC3, KDM8, NUP58, UBQLN4, PTP4A2, GTF3A, LAMTOR1, DSN1, MRPL16, GEMIN6, EIF2A, THOC3, MLLT11, PPP6C, NDUFS2, SFT2D1, EVI2A, MRPL47, THAP7, POLA1, HMGB1, RAB44, UCK2, FANCE, PPP4R2, TPI1, SRP9, SCCPDH, WDR18, AVPR2, MRPL23, RARS1, MRPS11, HIGD1A, CNTNAP1, SLBP, LAP3, NDUFB1, DYNC1LI1, COX4I1, NREP, MRPL58, TACC1, ATP5PB, DTD1, RPS20, CNTN2, RDH8, SPR, RPL29, PDIA3, PRDX3, OSBP2, PTGR1, TAF3, NAIF1, CSNK2A1, EIF4EBP1, NAA38, RCC1, EXOSC3, PPIA, TK1, DIMT1, POLR1D, C9orf85, MRPL13, CYBA, CDC45, ERG28, POP5, RCHY1, CALR, TMEM60, PMPCB, MIS12, FANCC, MRPL38, ARFRP1, UBE2E1, DDX19B, PGAM1, SCN4A, CSK, KGD4, ARF6, MED19, CENPT, UXS1, POLR2D, SUPT5H, HCLS1, RPS10, MPI, TMEM141, LSM6, WDR83OS, AMD1, IFT20, MSH6, DNAJC18, VCP, TRIP4, GNG4, TMEM123, MAPRE1, PBRM1, NDUFV2, MPHOSPH8, PPCS, GTF2A2, CIAO2A, CFAP251, CADM1, PSMB3, NDUFA5, MRPS26, GPALPP1, RAD18, NMT1, RPL22, RPL10L, MED9, POLR2C, MIF, TACC3, TIPE1, MAPK6, NUMA1, AHSA1, TRNT1, COX6C, PDHA1, RRP9, PALD1, CBX3, NEK2, MSH2, PARPBP, SMC3, RRP36, CFAP36, AP2S1, XRCC6, RPS17, CHN1, CKAP2, AGFG1, TAF13, KIF18B, MRPL54, PPP1R7, IP6K2, MRPS22, IGF2BP3, AIFM1, DAD1, FKBP1A, MYO18B, BATF, RPS12, CHCHD10, LARP7, NCAPG, LSM7, NDUFB4, GNG2, MED28, UCHL5, MED30, PSMA3, UTP11, TPM3, CKS1B, IGBP1, RPL36, ZNF704, SNRNP35, PDCL3, UQCRH, VXN, MRTO4, CFD, TRMT10A, SIAH2, RPL15, TPD52L2, SNAPC5, FAM162A, HLA-DMA, HSPA5, MZT1, WEE1, WBP11, AATF, MRPS18A, COQ7, ALDOC, GDI2, PDE6C, NHERF1, LRRC28, CENPO, NOP58, RPL31, LIPH, SSBP1, DEPDC1B, C4A, PRPF19, APP, UFD1, RBM34, POLE2, MRPS15, MRPL17, ABHD17B, SNF8, SRP72, DTYMK, CORO1C, ADRM1, NDUFC2, NDUFB6, BUB3, NRG4, MTHFD2, MGST3, POLR2H, U2AF1, MED18, ADH5, TRAPPC2L, MRPS14, DNAJC17, COX16, MORC2, DCAF7, MRPL32, NPEPPS, CMSS1, NDUFA8, BCL2L1, UBE2N, ZC3H15, LLPH, SLC4A8, COMMD4, TSLIG3A, CARS2, RPS13, RPLP2, PHKG1, SEC13, GTPBP4, VAV1, GRAP, AURKA, RPSA, FSBP, GAPDH, EIF2S1, RPL32, POLE3, CDCA8, MPZ, RRP7A, PRG4, SREBF2, PIM1, TRA2B, ERCC6, GRSF1, MEF2D, TSEN15, WDR75, EMG1, OLA1, ECRG4, ANP32B, HARS1, MT-ND2, ATP5F1B, UBN1, PSMD11, UBAP2L, PTPMT1, RANGAP1, MED7, HDAC7, SEC11A, EHBP1, KIF15, POLR2F, DCPS, DNAL4, TXLNA, BYSL, MRPL14, SSRP1, RASL11A, ZNF326, CDK5RAP3, NOL6, RPS15A, THOC1, LPXN, ATP5MK, PLK4, CHCHD6, RPS29, NTAQ1, NUP37, TYMS, RAD52, HMBS, POC5, ABI3, GUK1, RBM17, ATAD2, SAMD13, PHB1, MRPS33, GNPAT, SFXN2, SMS, KIFC1, EEF1B2, RPL35, MTFR1, EIF2B3, LYAR, MRM2, TARDBP, RPS26, EXOSC2, KCNH1, KXD1, BUD23, CWC15, LRR1, CNOT11, CCND3, ELMO1, MARCKSL1, SAP30, SRFBP1, FUNDC1, KATNA1, RPL26L1, MRPL37, UBE2Q1, MRPS9, JPT1, MED6, CHCHD4, PFDN4, CRCP, SF3B4, GPX1, RAN, CEBPZ, RPL12, MSL1, GLRX5, SLC29A1, RPF1, DONSON, TFAM, GCSH, MRPS18C, TTC32, PTPN7, CEP20, RNF157, ARHGAP45, EEF2, NUF2, MIEN1, PSMA2, CSNK1G1, RABEPK, INTS9, PATL2, RPL37A, H2AZ1, SELENOM, JMJD6, NOL9, JAML, SDHC, TOMM22, THUMPD2, CCT6A, SNRNP27, PRKRIP1, MCM2, CENPI, GOLGA7, COMTD1, SNIP1, RPL4, BRIX1, NUP62CL, PPA1, NIF3L1, EIF3I, COX7C, PPP2R5A, ILF2, NUS1, USP1, RPS24, TUBB2B, LIMS1, NOL7, NUP35, SURF2, TIMM22, TFDP2, RPP38, UROD, EXOSC1, PRDX4, PRPF38A, ARHGDIA, ACP1, ITPA, ABITRAM, DNA2, RUVBL1, GPR157, SAMD11, MRPL42, RHOG, PTGES2, HNRNPAB, URM1, CDK10, DNTTIP1, MMP11, AAAS, DPH2, AK1, PSMA5, CTCF, ESPL1, MAD2L1, PSMC1, DNPEP, METTL14, COPS5, SYNC, RAP1GDS1, WSB2, MDH2, KIF20A, RMI2, UPF3B, VDAC3, PSMD9, MICOS13, MRPL50, SERBP1, CHLSN, TOPBP1, RSRC1, SLC16A1, DSTN, FMNL1, DHFR, CCDC51, SNX14, AP1AR, TNC, PSPC1, LSM4, PRPF40A, BORCS8, TAF7, ACOT8, SEC61G, DDX54, RRH, ETAA1, CDT1, NCAPH, GTSE1, UBE2I, POLR1C, CHD1L, CCDC12, LAMTOR5, EAF2, CCDC86, FASTKD2, BUD31, NUP85, MRPL35, FIGNL1, NUBP1, RPS21, DDX11, GLCCI1, COIL, METTL25B, PRIM2, TYW3, ATP5F1D, PSMD3, GTF2F2, CHAF1A, CYB5R3, DSCC1, RPL6, RNPS1, THAP5, CFDP1, NDUFB8, SMARCA5, PSMD12, FKBP3, CLTA, RAD51, NAA40, C9orf78, IFI35, TTLL5, STRADA, NDUFA2, CHRAC1, PPIL1, WASF1, DPYSL3, SF3A3, MCTS1, BAZ1B, RBBP4, PBK, GNG5, PDCD2, EIF2D, SELENOI, RPL27A, KARS1, PSMC2, BCCIP, COX17, TUBB, ASPM, MDK, NELFA, RPA2, ILKAP, RBX1, MT-ND3, DPY30, EIF3J, PCNP, MRPL39, ETFA, EIF1, TUBB4B, UMPS, RFX2, TRAPPC6B, SHC4, H2AZ2, ACTG1, COXFA4, TVP23A, MRPL41, IMP4, NDUFB5, SPTSSB, TMED4, ARPC3, MRM3, CCT2, KLRG2, RETSAT, MRPL51, NUDCD3, CCDC59, SLC4A9, ATP5MC2, ATG3, BRD4, MAK16, EIF3K, NSA2, BTBD1, CS, LRPPRC, RPS7, CCT7, RWDD1, PARL, MRPL3, TBL1X, NME2, RNF126, TMEM243, CCT5, PBDC1, SAR1A, SCG5, BIN2, DIS3L2, RPS23, CDKN3, TSLIG3B, TIMM10, CKAP5, MTIF3, CSTF2, UQCR11, AKAP8L, BLMH, SUMO3, HMGA1, SASH3, UBFD1, PARVG, MEF2A, NCAPG2, NOP16, GPR174, NUP88, TIMM17A, CCDC28A, MFSD2A, MRPL9, HDDC2, NDUFA12, ATP5F1C, DENND5B, MRPS10, UCHL3, RBKS, REC114, UBE2V1, THOC7, ING2, VRK1, POC1A, ESCO2, NUSAP1, ANAPC10, ATP5PF, NDUFAF2, COTL1, GPATCH4, BLM, RFC5, PFDN2, E2F4, PDCD2L, ZNF706, TMEM53, PAIP2, DTX1, ILK, RACK1, MPC2
